Paper: PMC12131536
Source: Rummagene, which extracts columns of genes from supplementary tables. Genes are given as human symbols even where the study used another organism, and not in the table's order.

Column: IANN_57_2512627.nxml-Table_1-Genes
Genes (5): GAPDH, SIRT1, SOST, TNFRSF11B, TNFSF11
